Paper: PMC7391617
Gene lists read by software from the paper's tables and supplementary files (Rummagene). Names were converted to human gene symbols, whatever the organism studied; row order is not kept.

Column: 12885_2020_7211_MOESM1_ESM.docx-0-Formin
Caption: SensiFast cDNA Synthesis Kit (Bioline, OH, USA). TaqMan qRT-PCR was performed with a QuantStudio **1**  Additional file 1
Genes (14): DAAM1, DAAM2, DIAPH1, DIAPH3, FHDC1, FHOD1, FHOD3, FMN2, FMNL1, FMNL2, FMNL3, GAPDH, GRID2IP, INF2
